Paper: PMC5736667
Source: Rummagene, which extracts columns of genes from supplementary tables. Genes are given as human symbols even where the study used another organism, and not in the table's order.

Column: 41467_2017_2177_MOESM5_ESM.xlsx-DMPsJMML_Annotated-Gene_Name
Caption: hematopoiesis-specific differentially methylated probes, were excluded from further analysis to retain only non-variable CpGs (nvCp**2**)  Supplementary Data 2
Genes (2093): GABRG1, FIGNL2, SKA1, KCNJ9, ZNF671, SSTR4, ZNF518B, PCDHGA9, HAPLN1, FAM184B, TRAK1, SHISA8, TSPAN9, GATA4, PTGFR, USF3, UBLCP1, CAMTA1, LSMEM2, PPIF, CTF1, GPR62, NRAP, TFAP2A, SLC44A2, OCA2, TSPAN8, NTF3, TACSTD2, ASCL1, CAMK2B, VGLL2, CELF6, ISOC2, C11orf58, PRR23B, ZNF729, GNPNAT1, RGS14, AHNAK2, DUOXA1, LAMC2, HIPK4, ARL10, C1orf94, UBL4B, ALOXE3, EVC2, FGF20, PCSK2, NEK2, POU3F2, GPRIN2, OLIG3, KRT12, COL21A1, SPSB4, RASD2, RNF208, SHTN1, NRN1, MTFR2, PROX1, PIEZO2, SPATA3, AK8, PAQR9, FRMD1, SMARCA2, TMEM161A, ALPL, GSX2, AGAP3, KCNJ3, HOXA2, TBX1, TMEM108, KCNJ12, PCDH8, HEY2, ASCL2, SCARF1, DMRTA2, NPAS4, KHK, DNAJC6, UBE2I, EPHB1, CPEB1, POU2F3, LGALS3BP, PTPRN, PTGDR, EIF5, SPATA18, ATP10A, IL17C, PLG, CYP2W1, MCHR2, RTP5, HERC5, CEBPD, PRDM12, ROR2, SLC26A1, HSPB8, KSR2, IL1R1, RLF, RGS7, ARF1, RECK, SLC6A7, SLC6A1, OSBPL3, CLEC11A, VSX1, VSIG2, MIPOL1, IGFBP3, CYP1B1, BTRC, SPHKAP, GRIK3, ST14, KLHL14, TMEM17, FERD3L, TBPL2, CCDC197, CNTFR, FAM229A, DCTN3, PARS2, FTCD, SOCS3, MDFI, COL14A1, ADAMTS16, PODN, SRMS, PRDM13, TTC23L, FIGN, SH3GL3, TAF3, LHX5, EFCAB12, MGAT4A, DLG1, QRFPR, CYP26B1, PAQR4, CTXN2, DLL1, TOX2, CELF3, CCN1, IRX2, PHYHIPL, AGAP1, MYO16, RXRA, MYBPC1, PWWP2A, PTPRU, IRF6, DUOX1, DLGAP2, CLASP2, H1-1, PCSK9, HMX3, PODXL2, MEGF10, FOXD2, WNT5A, CSRNP3, HAS3, NVL, PITPNM3, NEUROD1, HOXA11, SMAD3, CILP2, CBS, H4C6, TBX20, PF4, ZFP37, PCDHGA2, SLC24A2, FAM163A, PRDM6, NDUFS6, RNF112, LEFTY2, INAFM2, VASP, C1QTNF12, KLHL29, C1QL2, ULK2, SDC1, TPST1, PRMT6, SLC8A2, C1orf87, CLIC6, ELP2, CPLX2, RPS6KL1, NAV2, LBX2, TGFB1I1, ZNF615, EXOG, MOXD1, AKAIN1, LBR, PCSK1, UPK3A, PNMA8B, AMER3, MORN4, RASAL1, ZNF215, CAMK2N2, SCART1, SLC25A33, FIGLA, PTP4A1, EIF5A2, PHAX, CYP26A1, FOXQ1, NEFM, VWC2, NCAN, ZNF706, FRRS1L, TMEM263, FBXO47, CD180, ANGPTL2, OTP, WNT6, GSC2, PHF19, LUZP1, TMEM240, FMN2, TH, KCNAB1, NCOR2, FOXE3, NAT16, LZTR1, B4GALNT1, OTOP1, KCNC3, RAB3IL1, ACVR1C, KLHL1, TULP2, RYR2, KCNIP2, TRPM2, TEKTL1, PLPP2, STING1, SEZ6, TMEM61, TRAF3IP2, ADAMTS5, ATP5MC2, NMNAT3, HHAT, SERP2, SIGLEC15, RBFOX1, GALR2, EVX2, NIM1K, CD163L1, DNASE1L2, KCNQ4, ELF3, SHE, PLEKHB1, MAL, HAND2, NHSL3, CCK, TJP1, GABRB2, CYP2A13, FAM131A, FEZF2, ZNF177, MEI1, DLGAP4, VAPA, NPTX2, NXPH2, LY6H, CRB3, HJV, FOXN4, P2RX2, EOMES, UTP11, RET, L1TD1, HMX2, DUS3L, PHF10, MANEAL, KCP, ADGRA1, FAM174C, CHAT, NKX2-6, ENTPD3, COL11A2, MEX3B, EBF3, SHKBP1, HOXA13, CSPG4, RPS6KA2, PDYN, EPOP, NPTX1, ARHGAP39, TMEM101, NOTCH3, UCK1, KCNN2, MICALL2, TCF21, TDRD5, KCNK1, PCDHGA6, TVP23A, ZNF213, DHX36, NSUN7, TMED3, IZUMO1, NAV3, MAP3K6, RASL12, AGPAT2, PXDN, TCF7L2, OR2V1, IL40, REC8, SNTG1, SOX17, ELOVL7, GHSR, SPATA31G1, SCN4A, SLC6A15, IL13, MMEL1, GFY, ZNF648, ACRBP, PHTF2, HOXD9, KCNC1, PRDM2, DGKG, LRRC38, CACNG8, PELI2, WTIP, LAD1, AXIN1, SCARF2, PFN3, SDR42E1, LRAT, ANKK1, ANO4, ZNF415, ETV5, STK10, FOXC1, SP4, AFAP1, CRLF1, ANKLE1, TACC1, LMO3, POU4F2, WHRN, IRX1, RSPO2, NTRK1, WFIKKN1, CLDN6, MYPOP, BMPR1A, CCDC68, NES, DMRT3, MOG, COL7A1, PAK5, NR2F2, SLC12A5, CTBP2, ESR1, SYT15, LRMDA, ANO1, VARS2, RASGEF1C, MAP2, EMX2, ADAMTSL3, RAMP1, LINGO3, SPAG6, TBCD, GRHL2, CERKL, RGS20, VAX1, BMP8B, SPACA7, MINAR1, RYR1, TMEM132E, ISYNA1, TEKT3, NR5A1, ZC3H14, BTG4, TNFRSF11B, ZFP57, MAEA, CDK5R2, NECAB2, CFAP126, KLK13, ALKBH7, HAS1, DCLK3, LYPD3, ARRDC3, MEF2B, KLF1, ACTC1, SLC35F1, NGDN, CLPSL2, IFITM10, DBX1, WT1, TPH1, MTERF4, TCEA3, EMX1, C5orf52, LEMD1, TET1, SLC15A3, GAS2, CRTAC1, BRINP1, PSKH2, KCTD15, HEYL, DMC1, LRRN4CL, GPRIN1, STC2, DTX4, TRIOBP, NACAD, SLC52A3, ADRA2C, VPS53, DMTN, SEMA3B, GLRA1, BMP3, TNR, ENTPD7, H3C12, HLA-DQB1, SLC4A9, CRYBA2, DPYSL3, CACNA2D4, RAB32, NRTN, RASGRF1, ETV3, CLDN10, KCTD14, GAD1, GRIK2, MAPK15, PCDHGA5, KCNH3, TNFSF11, SLITRK3, COL9A2, CRMP1, PDE4B, ANKRD63, RPL36, BDKRB2, RASAL3, HSPA12B, C1orf52, ALOX12B, UMPS, SLC38A6, TIFAB, LIMS2, ZFHX3, CTR9, DRGX, PDK2, RUSC1, HSD17B4, PDZD7, NYAP2, TOX3, DPF1, ARMC9, VWA3B, TBX15, GRIN2D, KCNJ18, KCNJ1, PLIN5, ARFGAP3, SST, COMTD1, KCNAB3, SCUBE1, OTOP3, FZD9, FOXI2, CSMD3, MYOD1, EGFLAM, RD3, RRBP1, PKD2L1, AKAP12, DRD2, SOD3, SP8, PRKD1, C11orf87, SOX1, HSD17B1, TMEM98, EBF2, OSTM1, NKAPL, SMC1B, MAFB, MMP14, DLX6, HS3ST1, MTNR1A, SOWAHA, AGTR1, INSM1, HTR1D, MRPL14, KCNG1, CPN1, DCDC2C, C19orf81, EEF1A2, ERCC2, RTN4RL1, ADM2, SETD1B, ZFP64, ESRRG, C2orf80, CTDSP2, TSPEAR, FGF3, NXPH1, SUSD5, MAPK8, ARL4C, GPRC5B, ZYG11B, RALYL, LENG1, TBC1D16, PDLIM4, KIRREL1, GALNT9, TTC22, RPL9, MTA2, TACC2, NRGN, NR2E1, ACVRL1, LHFPL4, SATB2, KCNIP1, RIMBP2, XKR4, TMC4, FEV, ZNF454, PKNOX2, NKX6-1, PLPP4, ADCY2, HLA-DQB2, NFIC, CNTNAP2, CHST6, LRCOL1, DGAT2, ADORA2A, UGT3A2, EPHB3, HOXD11, C16orf82, CLEC4G, INHBB, SCN4B, LTK, AMDHD1, RXFP3, ADCYAP1, PTH1R, ASL, DMRT1, RIC3, BOC, H2BC26, ALS2CL, CACNG6, PDGFRA, LVRN, COL2A1, MCU, RORA, GRIN2C, BCL7B, IGSF21, PSD, NID1, CEND1, ACOXL, ATP1A2, MAJIN, PIEZO1, RPL41, CACNG7, SMARCD2, PLCD4, SMIM15, URAD, TBC1D28, ST6GAL2, AACS, MADCAM1, FOXH1, CHST15, ELAVL4, HCN1, PCDHAC2, SLC7A14, VILL, ST8SIA5, HAP1, TCAF1, HR, BHLHA9, ADAMTS13, LMX1A, ZAR1, CCDC177, SMARCD1, GPR63, ETNK2, PHOSPHO1, TRIM40, PPP1R3G, PAX5, DCHS2, IGSF9B, ADRA2B, ARHGEF3, ACTL9, RAPGEFL1, SLC6A18, DNAJC15, C7orf57, CERS4, MTMR11, FRZB, SPEG, ADAM19, TMEM229A, CBLC, CPNE7, DPH1, SNORC, DNAJB6, NEFH, LRRK1, OTX2, ADAMTS19, CCDC12, NRXN1, FOXG1, KCTD8, MAL2, SMARCD3, CEP44, LEP, CLDN23, FOXF1, TTYH2, TRIM41, TMEM132B, COX4I2, IRX4, NOCT, PYROXD1, C1QL1, BHMT2, ALDOC, MSC, SULF2, GRP, RUNDC3A, TCERG1L, PRDM7, EPHA6, ESRP2, CADM1, MVK, CRIP3, MATN2, GLTPD2, FAT1, RHOD, HOXA1, ALKAL2, KIF13A, MRGPRG, CACNB4, HOXC11, ADGRL4, NOL4, GRID1, EYA4, RADIL, CYP26C1, ZNF845, EVX1, WNT3, KBTBD12, MSX2, NPM2, LRRC20, C6orf136, SLIT2, KCTD1, EDIL3, KCNG3, RALA, FGF14, SIX6, CABYR, MACF1, DICER1, ARHGEF1, CHST9, LMTK3, SLC19A3, HTR1A, PDX1, KIF5A, NKX1-1, KCNJ6, MTCL3, RUFY1, KRT19, ADAMTSL5, ARHGEF26, LTF, CCDC71, CALD1, TAC1, SIX3, NT5C1A, HOXD13, DDX43, NGB, FAM222A, F10, FOXO6, ZNF292, SLC30A10, HOXC5, TAPBP, TMC6, AJAP1, MKX, OLIG2, TTLL10, NXNL1, ELFN1, GPNMB, FZD10, RBM43, IRX5, SMAD2, TTBK1, RAB36, INCA1, PROKR2, NGEF, DCTD, HRK, SPRED1, EN1, PLCXD3, NEUROG2, SLC22A31, HES3, CFAP91, ZNF385B, PPP1R11, SARM1, EN2, GET1, LY6K, ADIRF, CAMK1, PDE9A, PPP1R2, FHL2, SELENOM, CYP27C1, FMOD, F3, HELT, TIGD7, KCNMA1, LIN28A, ZNF91, ASIC4, SLC6A5, ZNF251, COLEC12, NOS1, CABP5, PAPLN, HAPLN4, HILPDA, CCNI2, MATN4, ZNF808, EID3, BCDIN3D, SLC26A4, IRAK1BP1, ZIC1, SP9, PHF7, HASPIN, CAMK2N1, CRB2, ETV4, OC90, RSPH9, TBXT, HLA-C, JPH4, LMX1B, TRIB2, BNIP5, SRRM4, AASS, EPHA10, GNMT, C11orf91, NDNF, ABT1, ANKS1B, MYO7A, RAB40B, CPT1C, SPMIP8, HOXD12, MIA3, SMIM8, DACT3, NOS2, VENTX, VAX2, TSPYL5, ZNF517, BAHD1, TMEM132D, PCDHA8, PROP1, P2RY6, PMAIP1, MARCKS, NHLH2, PDE4C, SYBU, HDAC9, FUT9, APLP1, CCDC61, SYNGR3, FEZF1, PFKFB3, DIRAS3, ALOX15B, IL33R, TNS1, TTC1, TLL1, ITM2C, ZNF564, PRKG2, SHISAL2A, LHFPL3, SLCO6A1, IAH1, NIPAL1, EVA1A, DSC3, ERN2, SLC1A6, FGF8, POFUT2, MYL7, CDH13, CTPS1, ZPBP2, FGF5, CYP2E1, APCDD1L, SMPD3, GTPBP3, PON3, GPR26, SSTR5, TNNT1, THRB, CREB3L1, UNKL, TMEM250, FAM110A, NKX2-8, USP43, KLRG2, NSD1, ZNF311, OXGR1, SLIT3, CDH8, FXYD4, PPFIA3, CACNA2D3, NUPR2, IGF2BP1, GSX1, RNH1, WFDC2, RSPO4, SLC32A1, ISLR2, C10orf53, TBX18, NEURL3, LMO1, IGFBP7, POU4F3, MYG1, SP6, ZNF565, NFATC2, PCDHB1, CEP164, WNT9B, KCNA1, ELAVL2, RGMA, LYNX1, ALPI, CMYA5, CD47, PDE10A, TWIST1, UBE2C, KRT8, GRAMD2A, ZNF536, KCNK10, FAM107A, COX19, SLC2A2, FOXB1, GBX2, SAPCD1, BLCAP, SFRP1, PTPRN2, CCDC181, TRIM67, EMILIN3, VPS28, TRAIP, HPDL, AP3B2, LINGO1, OR1F1, TRPC6, USH1C, PAX6, ICAM5, CLEC2L, CTDP1, PSKH1, TRIM34, ADM5, ACTN2, VSX2, TIPE3, F7, OLFM3, C1orf115, GJB2, NKD2, ZSCAN23, LSAMP, FAM3B, LMNB2, CTSF, PLPP3, MLPH, ZNF322, RXRG, ARHGEF19, SHISA2, ADGRB1, EEF2K, MDGA1, PRSS21, SEC61A1, NKX6-3, SLC6A11, TMC2, ANO3, KLK4, SPMIP5, BHLHE41, GRM1, SSC5D, DPYS, PCDHGA4, GCM2, KRT86, AMOTL2, TBL2, RGL3, MCHR1, TBX3, P2RX3, TNS3, C8orf82, FLI1, SHANK2, CEP170B, DTD1, PRDM16, RHOT2, MAB21L1, SYT12, DLX4, ANGPTL6, COCH, MRGPRF, RFTN2, IL11, PRDM14, RCN3, SYNPO, GFRA1, CDH11, POU4F1, PROZ, MEIOC, AHCTF1, TRIM45, OPN4, BCAN, TYMP, RHBDD1, KCND3, VWA5B1, CDX2, MACROD2, RIPK4, PLEKHA1, SALL1, TBX4, SYT13, TFAP2B, TRAPPC11, MAST1, FAM124A, MTMR7, TLX2, BEST1, CNRIP1, PRDM8, USP44, BMP7, PER3, GPR158, FAM181A, SLC38A4, SUMO3, FCSK, COMP, KLF11, BOLA3, TMEM178A, NELL1, CNTNAP1, STAG3, SYT3, ANKRD53, SLC22A2, CWH43, PDE11A, CNPY1, WNT7A, KIF12, WFS1, MEST, SLC2A14, KGD4, SP5, ENO4, SLC16A8, TMEM52, GALC, CCDC81, CCND1, UBA52, FZD5, TF, PRR23C, FSCN3, WNT7B, PLBD1, DCC, KIZ, ADD2, CFAP92, DES, CNFN, SCIN, NT5C1B-RDH14, ITGAX, PAK6, NEFL, PSAT1, ATP1A3, CPLANE2, PCDH1, AMN, PNLIPRP2, DMBX1, HPSE2, COL16A1, TLX3, C1QTNF5, ZC2HC1C, TPPP3, AMIGO3, ZNF678, HSPB6, KCNA7, RPL37, GPX5, KANK4, CLN8, CABCOCO1, ST18, DUSP5, GRIP2, DLX1, NAV1, EDEM3, CITED4, CIDEA, COL23A1, DCAF5, MESP2, GPR180, LMTK2, SKOR2, STK3, ZNF513, IGF1R, HMGCLL1, NFYC, DPEP1, NFIX, TRIM17, TINAGL1, ZNF514, TRADD, ANKRD9, LGMN, ZNF621, KIAA1755, STK32A, ANK1, VWA2, KLK7, NPHS2, ARHGEF28, GPR3, C12orf42, FOXA1, SPTBN5, BEAN1, GP9, H2AC25, CD164L2, NFIB, PCDHGC3, C15orf40, SRCIN1, TPGS1, GEMIN5, MAFA, GRIN3B, RBM28, NT5E, ADAM32, KCNK9, CYP4F22, BDNF, GALR3, FBXL4, GRIN2A, HOXD8, FAM53A, GLI2, ZNF778, ASIC2, CHAD, PNMA2, TTLL4, DNAH11, MFHAS1, SNX29, CRK, CDX1, PCDH10, TMEM235, FRMD5, CFAP221, C1QTNF9, ADRA1A, COXFA4L2, SOX14, MGA, ARPIN, BRINP3, PCDHA6, ARB2A, RSPO1, NOTUM, HOXB8, SHQ1, LDHC, CLVS1, HRH3, SHISA4, IGF2, LHX3, AQP11, PCDHAC1, ERC2, INSC, VSNL1, TMEM190, GAPDHS, CEACAM5, SGCD, H1-10, KLF15, FGFRL1, C5orf47, PRKAR1B, FRMD6, ADCY8, ASCL4, VIPR2, DDX18, DENND3, ALX3, EPHA3, TAC4, DUOX2, TAFA3, EBF1, ATOSA, CCDC83, ADAMTS15, PRSS16, PANX2, TMEM200B, TTC9B, ZFAND3, SALL4, RIPPLY3, DNASE2, SNCG, DLK1, HSPBP1, UQCRC1, AXL, MEI4, SPECC1, UGT3A1, FCGR1A, CBX8, PLLP, NECAP2, CATSPERQ, ARRDC2, JOSD1, HLA-G, AMPH, CUL7, OSBPL10, SLC19A1, SLC6A20, MGAT4D, NKX2-5, ZNF550, RAP1GAP, KCNC2, FAAH, SHISA9, MYL5, PHACTR3, MLNR, ALG10, IGLON5, C3orf80, PRR27, SSB, ADD3, RND3, PPIG, ECHDC2, SSTR1, ID4, NEUROG1, FIBIN, PODNL1, SPMAP1, NECAB1, CERS3, PTCRA, PCDHGB3, ALX4, COBL, CDH17, ZBTB8B, TBX5, SFRP2, GABRP, RAX, TMED9, MOV10L1, KCNMB4, OAT, ACTA1, TRPC3, AQP4, PIPOX, H2BC14, EPS8L1, TUBG2, GAS7, TRIM59, LEMD2, DNAH1, ENTPD2, WWTR1, PI4KB, DYNC1I1, ENTREP2, ARL9, UCN, GAK, CD81, FUZ, SOX5, ERVV-2, TFAP2D, BUB3, CAP2, CASKIN1, CNEP1R1, PAX9, AKR7A3, EPB41, TMEM102, ZIC4, ROBO3, CALB1, TNRC6C, GABRB1, MNX1, SLC6A4, GRM8, ZNF697, RNF39, CHMP7, NTRK3, PLD5, PROSER3, AHSP, NDUFS2, FBXL5, ZGPAT, NARS1, SCAMP5, GJD3, GATA3, ROPN1B, CMKLR1, PLAUR, PITRM1, GABBR1, LRRC58, CHGA, EDN1, ZNF830, NEUROD2, RPP25, CACNA2D2, AP2A2, PCDHGB6, SRXN1, PRRX1, SPOCK1, SLC22A17, SOX7, ZIC5, SCML4, ZNF880, CCDC97, SOX2, DNAH9, IL36R, ALDH1L2, ARSA, PIWIL2, CIMIP2B, PDE6D, PCTP, MT1H, PGA3, TASOR, FKBP1A, TDRP, BUD13, PMP22, CXCL5, ALX1, C17orf107, SIX1, GNAL, BMP4, ONECUT1, RARRES1, ZNF44, GAD2, CELSR1, CTNND2, TMEM196, DIO3, SYT6, C19orf25, CLDN14, B4GALNT2, ZSWIM9, IQSEC1, MSX1, MAPK11, GATA6, DAAM2, UTF1, KCNC4, MOCS1, SALL2, ILDR1, FAAP20, CCDC80, ACOT12, DHX58, MEIS2, FBLN2, PCDHB16, BORCS7, HRC, CTAGE1, MPDU1, GATA5, DPH7, LYPD1, CCDC158, LOC728392, ISL1, OGDHL, GLT1D1, HOXD10, SYNM, GRM4, PKD2L2, DPYSL5, FOXL1, ABHD12B, HOXB13, FBXO17, EDNRB, TRIM72, NFATC1, ZNF606, B4GALNT4, ANKRD13D, KAT7, HS3ST2, KCNJ8, NGF, AGO1, PEX10, ALDH1L1, PALM, PDZRN3, PRRT1, AZIN2, SIM2, TTC14, LRRC7, HUNK, PCDH17, SGIP1, TMTC1, FSCN2, ZNF677, KAZALD1, ARHGAP23, PHOX2B, UPB1, KCNB1, TINCR, RBP4, CACNA1I, PLEKHD1, MUC12, ACTN3, LPIN1, PCDHGA8, PDK4, FOXD1, DSP, AATF, FFAR4, TMEM132C, PCDHGA11, ABLIM2, ANKDD1B, PRG3, EPPK1, HSPB1, BOLA1, NEUROD6, COL4A2, SAE1, WRAP73, FOXF2, GCC1, EYA1, BRINP2, TBR1, PPP2R2A, LHFPL5, AMER2, DUOXA2, BIK, BARHL2, UTRN, PGA5, STK11, NECTIN4, PRMT2, ZBTB46, AIFM3, PDE12, PDE4A, SLCO5A1, TSPAN4, RBP1, ERBB2, ESRP1, BCL9L, PADI2, BACH1, AKR7L, PARP3, RASL10A, HSPB2, KEAP1, FAM171A2, BTBD19, RNF182, FOXB2, FNDC7, RFX4, ZNF184, GRID2, AP1M2, RHOB, TMEM239, ADAMTSL4, UBD, GRM2, MMP23B, THBS2, ATP12A, KASH5, ZNF560, PLAAT1, COL12A1, POU3F1, NMUR1, CHRNB4, SLTM, C14orf180, IQANK1, SLC18A3, PRRC2C, TMEM151A, CST6, SORCS3, UBE2F, MOCOS, DMRTB1, MAP1LC3A, NEUROG3, CORO1C, PRDM1, LMO7, ZNF232, BAIAP2L1, MYOM3, LHX8, MYH11, DPP10, DUSP29, GREB1L, CAMLG, WFIKKN2, GPR137B, PAX2, STXBP3, BSX, TNXB, LRATD2, C1QTNF1, INSR, REST, A3GALT2, PHOX2A, LHX2, TTYH1, MYO3A, LPO, MELTF, TCL1A, NME6, BMP2, SYNPR, DLX2, PCP2, HSD17B8, GPRC5A, FAM181B, IGDCC3, NRXN3, FBXO21, COLEC11, SIGIRR, DDX25, ATP4A, PF4V1, APBB2, A1BG, EFCAB10, PTGR3, PHYHIP, PANX1, TOR4A, PRKCD, TMEM18, DRC1, BIN1, PRAC1, SOST, ALOX15, QNG1, MC5R, SLC17A7, GUCA2B, ACTRT2, PAX1, SCG3, TADA1, CCNA1, UNCX, RAB19, LRTM2, DEF8, PKP1, SORCS2, EFNA3, PLA2G3, EFNB2, PTF1A, PDPN, PCDHB5, P2RY12, CXXC1, PRR23E, COL11A1, HCN4, PAX8, BTN3A2, THSD1, RRAGC, COL26A1, SKOR1, DACT2, WSB1, CA3, ZNF883, SLC9C1, WNK4, BCL11B, PLXNA4, LHX6, MRPL41, ESYT3, HIF3A, ENTPD1, AGBL4, ZNF875, SERTM1, BHLHE22, PSG3, LRRC3B, RIPOR2, HOXC4, ACSM6, FASTK, KCNA5, PGAM2, NRXN2, TOB1, KCNA4, FAM168B, NOTO, CACNG4, ARHGAP15, TGM6, TPBG, NPHS1, MT1A, DISP3, GPR149, PENK, POM121L2, GAREM2, CXCL12, MRPS23, KCNK3, SYT9, MKI67, VMO1, FGF11, GABRA5, NBPF3, SHH, SLC27A1, MYBL2, PLEKHG6, SLC27A6, TGM7, FGF12, MAGI3, RASGRP4, DLX5, TTLL7, ZNF718, LPA, PAX7, TMEM174, BRME1, CA10, PBX1, SLFN11, TRPV4, NRSN2, NPB, ZNF280D, SCUBE3, MARCHF11, HYDIN, APCDD1, OTUB1, CRHBP, DPPA5, DOCK9, TFAP2C, SLC35F3, OR8H1, CHP2, IGFBP1, QKI, ZNF579, LARGE2, OPCML, ANKRD62, GPSM1, RHCG, PPP1R13L, FBXO44, ZNF578, NMBR, SERPINI1, LACTBL1, ZNF502, PTGR1, DRD4, ATF3, TMEM54, ABCC9, CELF4, PTPN11, ISM1, SIM1, DCAKD, ZNF846, RTRAF, WNT16, ZIC2, TOM1, CENPV, CATSPERT, NKX6-2, GAL, KIF22, LAG3, LARP1, SPDYA, BHLHE23, CHRM1, RAI1, COL24A1, CELSR3, BHMT, FREM2, ZNF32, NODAL, GSC, OPRD1, HNF1B, ZNF418, ABCC8, HCK, LTBP2, LRIG3, ASCL5, MEIOB, HOXD3, NHSL1, SHISA6, PCDHGA7, ELOVL4, PTPN21, IRX3, TRMT9B, GALR1, SACK1G, NKAIN3, SALL3, CBLN1, SGSM1, NNAT, IHO1, POU3F3, CHD5, MAP6D1, RAD51AP2, AFAP1L2, SYCN, PRICKLE2, GPR6, MAP3K12, SLC25A4, STAC2, CSMD2, CDS1, RASSF10, SULT2B1, OBSCN, TP73, CALCB, OR4E2, SOX9, NKX2-2, NMU, STX4, ZNF141, IRX6, FEM1B, FAM228A, ZNF580, ITPKA, GPR35, NR5A2, CASR, COL9A3, EPHX3, WNK2, LANCL2, CAMK2A, TRAM1L1, TLNRD1, ZBTB9, NPAS1, IMPACT, SCAND3, KRT7, GFPT2, CFTR, MYBPC2, TSKS, LRRC24, KIF19, GLYATL1, RAMP3, PACSIN1, ZAN, GUCA1B, DPP4, RFX6, IQCC, MYO18A, C1QL4, TUNAR, NRBP2, NR2F1, CDC16, GPR20, OSR2, SHISA7, ZNF777, FBLN7, GRM6, PLEK2, ABAT, MYH14, ANKRD39, C1QTNF9B, SCTR, CACNB2, FLT4, EFS, PAX3, B3GNT9, DLL3, ARL5C, PRKCZ, RTKN, ARHGAP9, CFAP53, CERS1, FOXA2, HEPN1, ZBTB42, EFEMP2, LHX4, HIGD1A, RCCD1, ZNF570, FAM135B, NOXO1, RBPJL, KANSL3, NHLRC1, ANKMY1, ACY3, CASZ1, BARHL1, IFT81, SNAI1, FOXR1, LHX1, SNAP25, PKLR, CRYGN, PARVA, LDLRAD3, PRMT8, TCFL5, SIX5, SLC24A4, UNC5C, TSSK3, PVALB, SLC25A10, VEGFC, PCDHGB2, STK32C, KDR, LRATD1, USP2, NPY5R, ZNF266, TACR1, TRIM36, ONECUT3, SMOC2, ACSL6, FBN2, KAZN, NTN1, FCN1, PITX2, SLC6A3, IL17REL, ADAM33, NKX2-1, KCNH2, PPP1R36, LCA5, HOXC13, CACNA1E, ZFP42, BNC1, PLEC, MROH1, MAP9, ANKRD37, PDIK1L, TSPAN15, LRRN1, AFF3, FLRT2

Column: 41467_2017_2177_MOESM6_ESM.xlsx-Tabelle1-Mutation_Group
Caption: the EWOG-MDS 1998 or EWOG-MDS 2006 trials (validation cohort; Supplementary Table 2, Supplementary Data **3**)  Supplementary Data 3
Genes (5): CBL, KRAS, NRAS, PTPN11, NF1
